Paper: PMC6794629
Source: Rummagene, which extracts columns of genes from supplementary tables. Genes are given as human symbols even where the study used another organism, and not in the table's order.

Column: ADVS-6-1901299-s004.xlsx-Sheet1-Supplementary_Table_3_The_differentital_expressed_genes_between_Cluster_A_and_Cluster_B_in_the_single-cell_RNA_sequencing_data
Caption: Supplementary  Click here for additional data file
Genes (491): ABCC9 ABCD4 ABL2 ACOD1 ACOT13 ADAR ADGRF4 ADM AEN AFAP1 AFF4 AHR AIM2 AKAP8L AMOTL2 ANGPT2 ANKRD28 ANKRD45 AP5Z1 APLN APOL2 APPL1 ARC ARFGAP1 ARFGAP2 ARID5A ARID5B ARL3 ARL4A ARMCX1 ARRDC3 ARSJ ATF3 ATF4 ATP5MC3 B4GALT5 BAMBI BBC3 BCAT2 BCL10 BCL6 BIRC3 BNIP3L BRCA2 BTG1 C6orf141 CALHM5 CASP3 CASP8 CAV1 CCDC117 CCL20 CCL3 CCL3L3 CCL4 CCL5 CCN1 CCN2 CCNL1 CCNL2 CD274 CD63 CD83 CDC42EP3 CDK5 CEBPB CEBPD CFAP45 CH25H CHD2 CHEK2 CHPT1 CIBAR1 CITED2 CKS1B CLK1 CLN5 CNIH4 CNRIP1 COL8A1 COPZ2 COX5A COXFA4 CPEB4 CREB5 CSF1 CSKMT CSRNP1 CXCL1 CXCL10 CXCL11 CXCL2 CXCL3 CXCL8 CYB5D2 DAAM1 DDIT3 DDX28 DDX3X DDX60 DDX60L DENND5A DERA DHX58 DICER1 DIPK2A DIRAS3 DMTF1 DNAJB4 DNAJB5 DTD1 DUSP1 DUSP10 DUSP16 DUSP5 DUSP6 DYNLT2 ECI2 EDN1 EFNB2 EGR1 EGR2 EIF4A2 ENC1 EPC1 EPM2AIP1 ERN1 ERRFI1 ERV3-1 ETS1 ETS2 ETV3 FAM133B FAM53C FCGRT FGF14 FILIP1L FJX1 FKBP15 FKBP1A FLCN FNDC3A FNIP1 FNIP2 FOS FOSB FOXF1 FOXO3 FTH1 FTL FUNDC2 GADD45A GADD45B GBP1 GBP2 GBP4 GBP5 GCA GEM GGH GORAB GPATCH2 GPATCH2L GSTO1 GTF2B GTF3A H1-1 H1-10 H1-2 H2AC20 H2AC25 H2AC6 H2AC8 H2BC11 H2BC21 H2BC4 H2BC5 H2BC8 H2BC9 H3C8 H4C5 H4C8 HDAC9 HERC5 HERC6 HES1 HEXIM1 HIP1R HIPK3 HLA-DOB HLX HSPB8 IER2 IER3 IER5 IER5L IFI44 IFI6 IFIH1 IFIT1 IFIT2 IFIT3 IFIT5 IFNL1 IL15 IL1A IL1R1 IL6 IL7R ING1 INO80D INTS6 IRAK2 IRF1 IRF2BP2 IRS2 ISG15 ISG20 ITGA5 ITGAE ITGB1BP1 ITPRIP JMJD1C JUN JUNB JUND KDM2A KDM6B KHDC4 KLF2 KLF4 KLF6 KLHL21 KMT2B KRT75 KYNU LAPTM4A LAPTM4B LDHA LDHB LENG8 LIF LRRC49 LRRC8E LRRN3 LSM2 LSM4 MAFB MAFF MAP4K4 MAPKBP1 MAST4 MCL1 MCUB METTL9 MFSD2A MIDEAS MIMS1 MORC3 MPC2 MSC MTG2 MX2 MXD1 MYC MYSM1 N4BP1 NAT9 NAV3 NAXE NBPF19 NCOA7 NDUFV2 NFKB1 NFKB2 NFKBIA NFKBIB NFKBIE NFKBIZ NHP2 NOCT NOL6 NOSIP NR1D1 NR2F1 NRDE2 NRIP1 NRP2 NTAN1 NUAK2 NXF1 OAS2 OAS3 OASL OCIAD2 OGT OTUD1 P2RY11 PAK3 PARP14 PCDH9 PCED1A PCF11 PDLIM2 PFN2 PGAM1 PGF PHACTR4 PHRF1 PIGBOS1 PIK3R3 PINLYP PLA2G12A PLA2G4A PLEKHA4 PLEKHM1 PLEKHM2 PLK2 PLK3 PLP2 PLXNA1 PMAIP1 PMVK PNP PNRC1 PNRC2 POLE4 POLR1C POLR3A POLR3K PPM1K PPP1R10 PPP1R13L PPP1R15A PPP1R15B PPP4R4 PPRC1 PRDM8 PRDX2 PRDX4 PRELID1 PRSS23 PRXL2A PTCH2 PTGER4 PTGR1 PTGS2 PTX3 PXMP2 RAB31 RAB5IF RBM5 RCAN1 RCN2 RCN3 RECQL4 RELB REV3L REXO2 RHOB RHOC RIGI RND3 RNF149 RNMT RNPC3 RP2 RPL39L RPL7 RPS27A RPS3A RPS6KC1 RPSA RSAD2 RSRC2 RSRP1 RTP4 SALL1 SAMD4A SAMD9 SAMHD1 SAT1 SCAF4 SCIN SDC4 SERTAD1 SESN2 SGSH SH3RF1 SLC12A7 SLC1A3 SLC25A5 SLC2A3 SLC33A1 SLC3A2 SLC71A1 SLC9A8 SLFN5 SMOX SNX3 SNX7 SOCS1 SOCS3 SP8 SPAG9 SPATA2 SPG11 SPOCD1 SPOP SPRED2 SPRY2 SPTAN1 SRSF9 ST3GAL2 STAT2 STIM2 TAF1D TAGLN3 TAPBPL TBX3 TCIM TENT2 TENT5A TEP1 TFIP11 THEMIS2 THUMPD2 TIPARP TMED2 TMEM106C TMEM14A TMEM14B TMEM14C TNF TNFAIP2 TNFAIP3 TNFRSF10B TNFRSF9 TNFSF9 TNIP3 TRA2B TRAF1 TRAF3IP2 TRAPPC3L TRIB1 TRIM26 TRIM38 TRIML2 TSC22D2 TSLP TTC32 TUBA1B TWIST1 TXNIP UBE2Z UBN2 URGCP USP42 UTP3 VMP1 WASHC1 WASHC4 WDR75 WHAMM WHR1 XAB2 XBP1 ZBED5 ZBTB20 ZBTB43 ZC3H12A ZC3H4 ZC3HAV1 ZEB2 ZFC3H1 ZFHX3 ZFP36 ZFP36L2 ZKSCAN1 ZNF276 ZNF3 ZNF335 ZNF397 ZNF408 ZNF574 ZNF622 ZNF697 ZNF7 ZNF830 ZNFX1 ZNHIT2

Column: ADVS-6-1901299-s004.xlsx-Sheet1-Unnamed_1
Caption: Supplementary  Click here for additional data file
Genes (501): ABCC9 ABCD4 ABL2 ACOD1 ACOT13 ADAR ADGRF4 ADM AEN AFAP1 AFF4 AHR AIM2 AKAP8L AMOTL2 ANGPT2 ANKRD28 ANKRD45 AP5Z1 APLN APOL2 APPL1 ARC ARFGAP1 ARFGAP2 ARID5A ARID5B ARL3 ARL4A ARMCX1 ARRDC3 ARSJ ATF3 ATF4 ATP5MC3 B4GALT5 BAMBI BBC3 BCAT2 BCL10 BCL6 BIRC3 BNIP3L BRCA2 BTG1 C6orf141 CALHM5 CASP3 CASP8 CAV1 CCDC117 CCL20 CCL3 CCL3L3 CCL4 CCL5 CCN1 CCN2 CCNL1 CCNL2 CD274 CD63 CD83 CDC42EP3 CDK5 CEBPB CEBPD CFAP45 CH25H CHD2 CHEK2 CHPT1 CIBAR1 CITED2 CKS1B CLK1 CLN5 CNIH4 CNRIP1 COL8A1 COPZ2 COX5A COXFA4 CPEB4 CREB5 CSF1 CSKMT CSRNP1 CXCL1 CXCL10 CXCL11 CXCL2 CXCL3 CXCL8 CYB5D2 DAAM1 DDIT3 DDX28 DDX3X DDX60 DDX60L DENND5A DERA DHX58 DICER1 DIPK2A DIRAS3 DMTF1 DNAJB4 DNAJB5 DTD1 DUSP1 DUSP10 DUSP16 DUSP5 DUSP6 DYNLT2 ECI2 EDN1 EFNB2 EGR1 EGR2 EIF4A2 ENC1 EPC1 EPM2AIP1 ERN1 ERRFI1 ERV3-1 ETS1 ETS2 ETV3 FAM133B FAM53C FCGRT FGF14 FILIP1L FJX1 FKBP15 FKBP1A FLCN FNDC3A FNIP1 FNIP2 FOS FOSB FOXF1 FOXO3 FTH1 FTL FUNDC2 GADD45A GADD45B GBP1 GBP2 GBP4 GBP5 GCA GEM GGH GORAB GPATCH2 GPATCH2L GSTO1 GTF2B GTF3A H1-1 H1-10 H1-2 H2AC20 H2AC25 H2AC6 H2AC8 H2BC11 H2BC21 H2BC5 H2BC9 H3C8 H4C5 H4C8 HDAC9 HERC5 HERC6 HES1 HEXIM1 HIP1R HIPK3 HLA-DOB HLX HSPB8 IER2 IER3 IER5 IER5L IFI44 IFI6 IFIH1 IFIT1 IFIT2 IFIT3 IFIT5 IFNL1 IL15 IL1A IL1R1 IL6 IL7R ING1 INO80D INTS6 IRAK2 IRF1 IRF2BP2 IRS2 ISG15 ISG20 ITGA5 ITGAE ITGB1BP1 ITPRIP JMJD1C JUN JUNB JUND KDM2A KDM6B KHDC4 KLF2 KLF4 KLF6 KLHL21 KMT2B KRT75 KYNU LAPTM4A LAPTM4B LDHA LDHB LENG8 LIF LRRC49 LRRC8E LRRN3 LSM2 LSM4 MAFB MAFF MAP4K4 MAPKBP1 MAST4 MCL1 MCUB METTL9 MFSD2A MIDEAS MIMS1 MORC3 MPC2 MSC MT-ATP6 MT-CO1 MT-CO2 MT-CO3 MT-CYB MT-ND1 MT-ND2 MT-ND3 MT-ND4 MT-ND4L MT-ND5 MTG2 MX2 MXD1 MYC MYSM1 N4BP1 NAT9 NAV3 NAXE NBPF19 NCOA7 NDUFV2 NFKB1 NFKB2 NFKBIA NFKBIB NFKBIE NFKBIZ NHP2 NOCT NOL6 NOSIP NR1D1 NR2F1 NRDE2 NRIP1 NRP2 NTAN1 NUAK2 NXF1 OAS2 OAS3 OASL OCIAD2 OGT OTUD1 P2RY11 PAK3 PARP14 PCDH9 PCED1A PCF11 PDLIM2 PFN2 PGAM1 PGF PHACTR4 PHRF1 PIGBOS1 PIK3R3 PINLYP PLA2G12A PLA2G4A PLEKHA4 PLEKHM1 PLEKHM2 PLK2 PLK3 PLP2 PLXNA1 PMAIP1 PMVK PNP PNRC1 PNRC2 POLE4 POLR1C POLR3A POLR3K PPM1K PPP1R10 PPP1R13L PPP1R15A PPP1R15B PPP4R4 PPRC1 PRDM8 PRDX2 PRDX4 PRELID1 PRSS23 PRXL2A PTCH2 PTGER4 PTGR1 PTGS2 PTX3 PXMP2 RAB31 RAB5IF RBM5 RCAN1 RCN2 RCN3 RECQL4 RELB REV3L REXO2 RHOB RHOC RIGI RND3 RNF149 RNMT RNPC3 RP2 RPL39L RPL7 RPS27A RPS3A RPS6KC1 RPSA RSAD2 RSRC2 RSRP1 RTP4 SALL1 SAMD4A SAMD9 SAMHD1 SAT1 SCAF4 SCIN SDC4 SERTAD1 SESN2 SGSH SH3RF1 SLC12A7 SLC1A3 SLC25A5 SLC2A3 SLC33A1 SLC3A2 SLC71A1 SLC9A8 SLFN5 SMOX SNX3 SNX7 SOCS1 SOCS3 SOD2 SP8 SPAG9 SPATA2 SPG11 SPOCD1 SPOP SPRED2 SPRY2 SPTAN1 SRSF9 ST3GAL2 STAT2 STIM2 TAF1D TAGLN3 TAPBPL TBX3 TCIM TENT2 TENT5A TEP1 TFIP11 THEMIS2 THUMPD2 TIPARP TMED2 TMEM106C TMEM14A TMEM14B TMEM14C TNF TNFAIP2 TNFAIP3 TNFRSF10B TNFRSF9 TNFSF9 TNIP3 TRA2B TRAF1 TRAF3IP2 TRAPPC3L TRIB1 TRIM26 TRIM38 TRIML2 TSC22D2 TSLP TTC32 TUBA1B TWIST1 TXNIP UBE2Z UBN2 URGCP USP42 UTP3 VMP1 WASHC1 WASHC4 WDR75 WHAMM WHR1 XAB2 XBP1 ZBED5 ZBTB20 ZBTB43 ZC3H12A ZC3H4 ZC3HAV1 ZEB2 ZFC3H1 ZFHX3 ZFP36 ZFP36L2 ZKSCAN1 ZNF276 ZNF3 ZNF335 ZNF397 ZNF408 ZNF574 ZNF622 ZNF697 ZNF7 ZNF830 ZNFX1 ZNHIT2

Column: ADVS-6-1901299-s002.xlsx-Sheet1-Supplementary_Table_S1_The_differentially_expressed_genes_in_U87-Cas13a-EGFRvIII_cells_treated_with_crRNA_2_at_0h_2h_4h_and_8h
Caption: Supplementary  Click here for additional data file
Genes (1957): AAGAB AARS1 AATF ABCA9 ABCB6 ABCC9 ABHD16B ABHD4 ABHD6 ABHD8 ABI1 ABL2 ACAA2 ACBD7 ACKR2 ACO1 ACOD1 ACOT8 ACP1 ACSF2 ACSL5 ACTL10 ACTR1A ACVR2A ADAM17 ADAM19 ADAMTS1 ADAMTS6 ADAMTS9 ADAMTSL4 ADCY10 ADIPOR1 ADM ADPRS ADRB2 AFG2A AFG2B AGAP4 AGAP5 AGAP6 AGAP9 AGBL5 AGGF1 AGMAT AGO2 AHDC1 AIFM1 AIPL1 AJUBA AK2 AKAP3 AKAP5 AKAP8 AKIP1 AKNA AKR1B1 AKR7A3 ALDH1A3 ALDH7A1 ALDH8A1 ALDH9A1 ALKBH1 ALKBH3 ALOXE3 ALX1 ALYREF AMBRA1 AMH AMIGO2 AMIGO3 AMOTL2 AMPD3 ANAPC15 ANGPTL4 ANKEF1 ANKRD13A ANKRD27 ANKRD35 ANKRD62 ANP32A ANXA1 ANXA2 ANXA7 ANXA8 AP3M2 APEX1 APH1B APLN APOBEC3A APOBEC3C APOC4 APOL2 APOL4 APTX ARC ARF6 ARGFX ARGLU1 ARHGAP12 ARHGAP20 ARHGAP45 ARHGEF17 ARHGEF2 ARHGEF5 ARID3B ARID5A ARID5B ARIH2 ARL14 ARL4A ARL4C ARMC5 ARMCX6 ARMH3 ARPC1A ARPC4-TTLL3 ARRDC3 ARRDC4 ARSJ ARTN ASAP3 ASB1 ASB11 ASCC1 ASMT ASTN2 ATAD3C ATCAY ATF3 ATF4 ATG16L2 ATG3 ATG5 ATG7 ATOH8 ATP13A4 ATP1B2 ATP2A1 ATP5F1A ATP5PO ATP6V0A2 ATP6V1D ATP6V1E1 ATPAF1 ATXN7L2 AVPI1 AZIN1 B3GNT2 B3GNT7 BAMBI BBC3 BBS4 BCAR3 BCAS1 BCDIN3D BCL2A1 BCL2L11 BCL2L15 BCL6 BCL7A BDNF BEGAIN BET1L BEX3 BFAR BHLHE40 BICD1 BLOC1S5 BLVRA BMAL1 BMP2 BMP8A BMPER BOD1 BOK BRD1 BRD2 BRD3 BRF2 BRIP1 BRK1 BRPF1 BTF3L4 BTG1 BTG2 BTN3A3 C11orf91 C11orf96 C19orf25 C19orf44 C1QTNF12 C1orf74 C20orf203 C2CD2 C2orf72 C3AR1 C3orf18 C3orf52 C4A C6orf141 C7orf25 C8G CA9 CABP4 CACNB2 CACNG8 CALCOCO2 CALHM2 CAP1 CARF CARMIL2 CARS1 CASP1 CASP3 CASP7 CBFB CBR3 CCBE1 CCDC102A CCDC112 CCDC116 CCDC12 CCDC137 CCDC141 CCDC174 CCDC190 CCDC198 CCDC71L CCDC8 CCDC91 CCL2 CCL20 CCL28 CCL3 CCL4 CCL4L2 CCL5 CCN1 CCN2 CCN4 CCNB1IP1 CCNE2 CCNJ CCNJL CCNL1 CCNT2 CCNYL1 CCPG1 CCR1 CCT2 CD274 CD44 CD68 CD83 CD84 CDC25A CDC25C CDC42EP1 CDC42EP2 CDCA8 CDH24 CDH6 CDHR5 CDK10 CDK4 CDK5 CDK5R1 CDK7 CDYL CEBPG CEL CEMIP2 CEP135 CEP162 CEP19 CEP57 CERS2 CFB CFLAR CGB1 CGB3 CH25H CHCHD3 CHERP CHKB CHMP1B CHMP3 CHMP4A CHP2 CHST5 CHST6 CHTF18 CIBAR1 CIMAP3 CIRBP CITED2 CKAP2 CKS2 CLASRP CLCF1 CLCN2 CLDN11 CLDN14 CLDN16 CLEC19A CLEC2A CLEC7A CLGN CLK2 CLNS1A CLPB CLSPN CLSTN3 CLVS2 CMC2 CMKLR2 CNBP CNIH3 CNN2 CNRIP1 CNTD1 COL17A1 COL27A1 COL3A1 COMMD7 COMMD9 COP1 COPG2 COPS4 COPZ1 COQ7 COX19 COX7A2L COXFA4 CPD CPEB1 CPEB4 CPNE7 CPT1B CREB5 CREBRF CREBZF CRIM1 CRISPLD2 CRX CSAD CSF2RA CSMD2 CSNK1A1 CSNK2A1 CSRNP1 CSTF2T CSTPP1 CTBP2 CTH CTPS1 CTSK CTSS CWC25 CWC27 CXCL1 CXCL10 CXCL11 CXCL2 CXCL8 CXCL9 CXCR5 CYB561 CYB561D1 CYB5B CYP20A1 CYP27B1 CYP27C1 CYP2U1 CYP8B1 CYTH2 CYTH3 DAND5 DAP3 DAPK3 DBNDD2 DBR1 DCAF6 DCTD DCTN2 DCUN1D5 DCX DDIT3 DDIT4 DDO DDTL DDX11 DDX51 DECR1 DENND2A DERL3 DGAT2 DGCR8 DGKH DHCR7 DHODH DHRS13 DHRS3 DHX32 DHX34 DHX58 DICER1 DIO2 DIPK1B DIPK2A DIRAS1 DIRAS3 DKK1 DKK3 DLG3 DLX1 DLX2 DLX3 DLX5 DMC1 DNAAF19 DNAH1 DNAI4 DNAJB4 DNAJB5 DNAJC1 DNAJC14 DNAJC7 DNAJC8 DNAL1 DNHD1 DOK7 DOT1L DPAGT1 DPCD DPF3 DPH5 DPH7 DPPA4 DRD4 DRD5 DSC1 DSG3 DTNBP1 DTWD2 DTX4 DUS3L DUSP1 DUSP10 DUSP16 DUSP22 DUSP3 DUSP5 DUSP6 DUSP7 DVL2 DYNLT4 E2F5 E2F6 ECHDC1 EDN1 EDRF1 EED EEF1A1 EFNB2 EGF EGLN3 EGR1 EGR2 EGR3 EHD1 EI24 EIF1AD EIF1B EIF2B3 EIF2D EIF2S2 EIF3L EIF3M EIF4B EIF4EBP2 EIF5 ELMO2 ELMO3 ELOVL3 EMC3 EMP2 ENC1 ENOX1 ENTPD5 ENTPD7 EPB41L4A EPC1 EPHA10 EPHA2 EPHA3 EPHA4 EPHA5 EPHB4 EPM2AIP1 EPOR EPPK1 EPRS1 EPS15L1 ERGIC1 ERP29 ERRFI1 ESCO1 ESM1 ESR1 ETS2 ETV3 ETV5 EVC2 EVI2A EXOC4 EXOC8 EXOSC1 EXT1 EXT2 F2RL3 F3 F5 FAAP100 FADS1 FADS2 FADS6 FAM110A FAM110B FAM131A FAM156B FAM167A FAM186B FAM204A FAM220A FAM222A FAM43A FAM53C FAM86B2 FARP2 FAS FAT2 FAXDC2 FBXL6 FBXO16 FBXO17 FBXO25 FBXO32 FBXO44 FBXO7 FBXW11 FCN1 FDFT1 FDXACB1 FGB FGF1 FGF5 FGFBP1 FHL2 FIBIN FILIP1L FIP1L1 FJX1 FKBP14 FKBP1A FKBP5 FKRP FLG2 FLI1 FLOT2 FLT1 FLVCR1 FLVCR2 FOS FOSB FOXC1 FOXC2 FOXD1 FOXF1 FOXG1 FOXH1 FOXJ2 FOXL2 FOXO4 FRA10AC1 FRAT2 FRMD4A FSCN1 FSD2 FUNDC2 FUS FUT4 FXN FYN FZD1 FZD2 FZD4 FZD7 FZD8 G0S2 GAB2 GABARAP GABARAPL1 GABBR1 GADD45B GALNT6 GARIN1A GARIN4 GART GAS7 GATA3 GATA6 GBA1 GBP1 GBP2 GBP4 GBP5 GCC1 GCH1 GCNT3 GCNT7 GCSAM GDE1 GDNF GEMIN4 GEN1 GET1-SH3BGR GFPT2 GID4 GIPC3 GJB2 GK5 GLE1 GLI1 GLIPR1L2 GLS2 GLYCTK GMEB1 GMEB2 GMNC GMPR2 GNG4 GNPAT GNPDA1 GOLGA8A GOLGA8B GORAB GORASP1 GOSR1 GOT1 GP2 GPATCH1 GPCPD1 GPN3 GPNMB GPR141 GPR155 GPR183 GPR3 GPR37L1 GPR63 GPR82 GPR84 GPRC5B GPT2 GPX3 GRB10 GRM6 GSDMA GSTM1 GSTM3 GTF2E2 GTF2F2 GTF2H2C GTF2H2C_2 GTF2IRD1 GYG1 H1-2 H2AC18 H2AC19 H2AC6 H2AC7 H2AC8 H2AX H2BC9 H3C4 H4C14 H4C15 HADHA HADHB HARS2 HAS1 HAS2 HAS3 HAUS3 HAUS5 HBEGF HCAR1 HCAR2 HCAR3 HDAC11 HEATR5A HEBP1 HELB HERC5 HES1 HES4 HEXB HEXIM1 HEXIM2 HEY1 HFE HHIPL1 HHLA2 HIC2 HINT3 HIPK3 HIVEP3 HKDC1 HLA-DOB HLX HMCES HMGCR HMGCS1 HMX3 HNMT HNRNPA0 HNRNPDL HOXA5 HROB HS1BP3 HS3ST3B1 HSD17B11 HSD17B13 HSD17B4 HSF4 HSPA13 HSPA1B HSPA2 HSPA6 HSPA9 HTR3B HYCC2 HYKK IBA57 ICOSLG ID1 ID2 ID4 IDO1 IER2 IER3 IER5 IER5L IFFO2 IFI30 IFIH1 IFIT1 IFIT2 IFIT3 IFNGR1 IFNL1 IFNL2 IFNLR1 IFT22 IFT46 IFT81 IGBP1 IGF1 IGFBP5 IGFBPL1 IGFN1 IKZF2 IKZF3 IKZF5 IL10RB IL11 IL12A IL12RB1 IL18 IL1A IL1RN IL21R IL33R IL36RN IL6 IL6R IL7R INAFM2 ING3 ING5 INHBA INHBE INKA1 INMT INO80C INO80D INPP5A INTS10 IQCJ-SCHIP1 IRAK2 IRAK3 IRF1 IRF6 IRGQ IRS2 ISG15 ISG20 ISL2 IST1 ISY1-RAB43 ITGA2 ITGA5 ITGB8 ITIH5 ITK ITPKB ITPRIPL1 IYD JADE2 JAG1 JCAD JDP2 JPH2 JPT1 JRK JUN JUNB KALRN KANSL3 KAT14 KAT5 KAZN KBTBD12 KBTBD8 KCMF1 KCNA7 KCNJ13 KCNJ15 KCNJ2 KCNS3 KCNV1 KCTD1 KCTD12 KCTD7 KDM2A KDM4A KDM6B KDM7A KDM8 KIAA0040 KIAA1755 KIF5A KIFC2 KLF10 KLF2 KLF5 KLF6 KLF9 KLHDC2 KLHDC8B KLHL11 KLHL12 KLHL15 KLHL21 KLHL3 KLHL30 KLHL7 KLRD1 KMT5C KRCC1 KREMEN2 KRT15 KRT17 KRT75 KRT79 KRT80 KRTAP2-1 KRTAP2-3 KTI12 L2HGDH L3MBTL3 LAIR1 LAMA2 LANCL2 LAP3 LAPTM4A LARP6 LBH LCA5 LCAT LCMT1 LCMT2 LDAF1 LDHAL6B LDHB LDLR LEMD2 LENG1 LENG8 LFNG LHX8 LIF LILRB3 LMAN2L LMBR1 LMO4 LMTK2 LPXN LRIG2 LRIG3 LRP8 LRRC19 LRRC2 LRRC20 LRRC4 LRRC42 LRRC8A LRTOMT LSM11 LTA4H LTAP1 LTB4R LTO1 LUC7L LURAP1L LYRM1 LYRM4 LYRM7 LZTS1 LZTS2 MAB21L3 MACC1 MAFB MAFF MAFK MAGI1 MAMDC4 MAN2C1 MANBA MAP2K3 MAP3K12 MAP3K13 MAP3K14 MAP3K8 MAP6D1 MAPK13 MAPK14 MAPK1IP1L MAPKAP1 MAPKBP1 MARCKS MARCKSL1 MARS2 MASP2 MAST4 MAT2A MAT2B MB21D2 MCL1 MCU MDC1 MDM2 MDM4 MED20 MED21 MED26 MEMO1 METTL1 METTL23 MEX3A MEX3B MFSD1 MFSD2A MGAM MGAT2 MGST3 MIA2 MICALL2 MICU1 MID1IP1 MIDEAS MIDN MIER2 MIMS1 MINDY4 MIS12 MKKS MKRN1 MLANA MLLT11 MMS19 MNAT1 MNMIP1 MOAP1 MOG MOK MORC3 MORN4 MOSPD1 MPL MPP3 MPV17 MPZ MPZL3 MRM1 MROH6 MRPL30 MRPL45 MRPS16 MS4A10 MS4A2 MS4A7 MSC MSL1 MSTO1 MT1X MT2A MTAP MTCH2 MTDH MTFR1 MTFR1L MTHFD2 MTHFSD MTIF2 MTIF3 MTMR3 MTMR9 MTSS2 MUC22 MXI1 MYADM MYC MYCL MYH3 MYLK3 MYO1E MYPN MZF1 NAA16 NAB2 NABP1 NAIP NANOS1 NAPRT NARS1 NAT9 NAV3 NBEA NBPF12 NBR1 NCK1 NCK2 NCOA5 NCOA7 NDEL1 NDRG4 NDST2 NDUFA10 NDUFA9 NDUFS2 NDUFS4 NECTIN1 NEDD8 NEDD9 NEIL1 NEK6 NEK8 NEK9 NFATC2 NFE2L1 NFE2L2 NFE2L3 NFIL3 NFKBIA NFKBIE NFKBIZ NFS1 NID2 NIF3L1 NIP7 NIPA2 NIPAL1 NKPD1 NKX3-1 NLRC5 NLRP3 NME7 NMRK1 NMT1 NNAT NOCT NOG NOL12 NOL6 NOL9 NOM1 NOP56 NOP9 NOS1 NOTCH1 NPAP1 NPAS4 NPC2 NPHS1 NPIPB11 NPIPB13 NPIPB3 NPIPB4 NPRL3 NR0B1 NR1D2 NR2F1 NR2F2 NR3C2 NR4A1 NR4A2 NR4A3 NRIP2 NRP1 NSMCE2 NSUN5 NT5C2 NT5DC3 NTAN1 NTF4 NUAK2 NUB1 NUDT2 NUFIP1 NUGGC NUP37 NWD1 NXF1 NYAP1 NYAP2 OARD1 OAS2 OASL OCIAD1 ODAPH ODC1 ODF2L OLIG2 OPTN OR7D2 ORAI3 ORC4 ORC5 ORMDL2 OTUB2 OTUD1 OTUD3 OXA1L P2RX7 PABPC1L PACC1 PACSIN2 PACSIN3 PAK1 PAK1IP1 PANO1 PANX1 PAPOLG PAPPA PAPSS1 PAQR6 PARN PARP15 PARP8 PBX2 PCDH10 PCDH11Y PCDH7 PCDH9 PCDHGC5 PCID2 PCMT1 PCMTD1 PCSK5 PCYT1B PDCD4 PDE11A PDE12 PDE4C PDE6A PDE6D PDE7A PDGFA PDLIM5 PDLIM7 PDP1 PDRG1 PDSS2 PEG10 PELI3 PER2 PEX19 PEX5L PFKFB3 PGAP4 PGBD2 PGBD4 PGCKA1 PGGHG PGPEP1 PHF12 PHF2 PHKA2 PHLDA1 PHLDA2 PHRF1 PIBF1 PID1 PIGH PIGU PIGW PILRB PINLYP PITX2 PIWIL3 PJA1 PKD1L2 PKDCC PKP4 PLA2G4E PLAAT3 PLAUR PLCXD1 PLCXD3 PLEKHA2 PLEKHA4 PLEKHB2 PLEKHG4B PLEKHH3 PLK2 PLK3 PLRG1 PLXNA3 PMAIP1 PMM2 PMP22 PNP PNPLA3 PNRC1 POFUT3 POLG POLR1C POLR1G POLR2A POM121 POM121C POMK POU2AF1 PPAN PPAN-P2RY11 PPARG PPIC PPIL1 PPIL3 PPM1A PPM1K PPP1R11 PPP1R15A PPP1R26 PPP1R3B PPP1R3C PPP1R3G PPRC1 PPT1 PRAG1 PRCP PRDM1 PRDM15 PRDM2 PRELP PRKAG1 PRKCE PRMT6 PROKR2 PRPF3 PRR13 PRR22 PRR27 PRSS23 PSAT1 PSEN1 PSMC1 PSMD10 PSPH PTAFR PTER PTGER2 PTGER3 PTGER4 PTGIS PTGR1 PTGS2 PTHLH PTK6 PTPDC1 PTPN9 PTPRC PTPRE PTPRN2 PUS1 PUS7 PVRIG PWWP2B PXK PYCR3 QDPR QNG1 QRICH2 QTRT2 RAB11FIP4 RAB11FIP5 RAB21 RAB29 RAB33B RAB39B RAB3D RAB5B RAB7A RABEP1 RABIF RACK1 RAET1L RAI1 RALA RALB RANBP3L RANGRF RAP2B RARG RASA4 RASD1 RASGRP1 RASGRP4 RASSF1 RASSF4 RAVER1 RB1CC1 RBBP6 RBBP9 RBM12 RBM18 RBM3 RBM4 RBM43 RCAN1 RCL1 RDH10 RDH11 RDH14 RDH16 REEP5 REL RELT RFTN1 RFX2 RFX5 RFX8 RGMB RGS10 RGS16 RGS2 RGS20 RGS3 RGS4 RHBG RHD RHEBL1 RHOB RHOBTB1 RHOT1 RIGI RIN1 RIPK1 RIPPLY3 RIT1 RITA1 RNASEH2B RNF114 RNF125 RNF126 RNF13 RNF135 RNF138 RNF14 RNF185 RNF207 RNF222 RNF34 RNF8 RP1L1 RPL10A RPL14 RPN1 RPP38 RPS4X RPS6KA1 RPTOR RRAGC RRAGD RRBP1 RRM2 RSAD2 RSL24D1 RTCB RTEL1 RTF2 RTL10 RTRAF RUBCNL RUFY1 RUNX1 RWDD2B S100A1 S1PR1 S1PR3 SALL1 SAMD4A SAMD9 SARAF SARS2 SCAI SCAMP3 SCCPDH SCD SCIMP SCN11A SCN3B SCNN1D SCRN1 SCX SDC4 SDE2 SDHAF2 SEC11A SEC14L4 SEC22B SEC22C SEC23B SEC24A SEC31B SEPHS2 SERPINB10 SERPINB2 SERPINB6 SERPINB9 SERPINE1 SERPINH1 SERTAD1 SERTAD2 SETD3 SETD6 SF3A2 SFT2D3 SFXN2 SFXN4 SGK1 SGPP2 SH2B3 SH2D4A SH3KBP1 SH3RF1 SH3TC2 SHISA9 SHMT2 SHROOM3 SIGLEC10 SIK1 SIRT1 SIRT5 SIX5 SKI SKP2 SLC11A2 SLC12A7 SLC15A1 SLC15A2 SLC16A4 SLC17A5 SLC19A2 SLC1A4 SLC22A15 SLC22A4 SLC22A5 SLC24A2 SLC24A4 SLC25A12 SLC25A13 SLC25A26 SLC25A3 SLC25A34 SLC25A43 SLC26A4 SLC26A6 SLC2A1 SLC35A1 SLC35E4 SLC35F2 SLC36A1 SLC36A2 SLC38A9 SLC39A1 SLC3A2 SLC43A3 SLC4A1 SLC4A8 SLC5A3 SLC5A5 SLC6A11 SLC6A4 SLC6A6 SLC71A2 SLCO1A2 SLFNL1 SLIT2 SMAD3 SMAD7 SMARCAL1 SMG6 SMG9 SMIM17 SMIM20 SMIM3 SMIM5 SMTN SNAI1 SNCA SNUPN SNX18 SNX2 SNX22 SNX24 SNX33 SNX6 SOCS1 SOCS3 SORD SOWAHC SOX12 SOX13 SP2 SP6 SPACA6 SPART SPATA13 SPATA31G1 SPATA31H1 SPATA33 SPATS2 SPDYE1 SPDYE6 SPECC1L SPHK1 SPIB SPIN4 SPIRE1 SPN SPOCD1 SPOP SPR SPRY2 SPRY4 SPTAN1 SPTBN2 SPTBN5 SRF SRRM1 SRRM2 SRRT SRSF10 SRSF12 SRSF2 SRSF4 SRSF5 SRSF6 SRSF7 SS18L1 SSTR2 ST13 ST3GAL1 ST8SIA4 STAC STAC2 STARD13 STARD3NL STC1 STC2 STK11IP STK17A STK32A STOML1 STPG1 STRIP2 STT3A STX12 STX6 SUCLG1 SUCLG2 SUOX SUV39H1 SV2A SV2B SVOP SWI5 SWSAP1 SYBU SYNPO2 TAF1 TAF12 TAF1C TAF1D TAF1L TAF5L TAGLN3 TANGO6 TAOK3 TARS1 TAX1BP1 TBC1D2 TBC1D20 TBC1D2B TBC1D7 TBCC TBK1 TBKBP1 TBX15 TBX2 TBX3 TCAF2 TCEAL4 TCIM TCTN3 TDG TECRL TEF TENT5A TENT5B TEP1 TFB1M TFCP2L1 TFG TFPI2 TGFA TGFBR1 TGIF1 THAP8 THBS1 THEMIS2 THRA THUMPD2 THYN1 TICRR TIFA TIGD1 TIMCC TIMM23B TIMMDC1 TIMP4 TINAGL1 TIPARP TJP2 TK2 TLE3 TLE4 TLL2 TLNRD1 TLR10 TLR7 TM4SF1 TM7SF3 TMBIM1 TMBIM6 TMC7 TMEM106C TMEM138 TMEM165 TMEM185A TMEM187 TMEM201 TMEM212 TMEM236 TMEM242 TMEM268 TMEM47 TMEM62 TMEM63A TMEM64 TMEM87B TMEM88 TMEM9 TMEM92 TMIGD2 TMPRSS11B TMPRSS9 TMX2 TNF TNFAIP3 TNFAIP8 TNFRSF12A TNFRSF21 TNFRSF6B TNFRSF9 TNFSF15 TNFSF9 TNIP3 TNNI1 TNPO2 TNPO3 TNS3 TNXB TOB2 TOE1 TOR1AIP1 TPM3 TRA2A TRAF1 TRAPPC3 TRAPPC4 TREX1 TRIB1 TRIB3 TRIM32 TRIM52 TRIM58 TRIM6 TRIM66 TRIQK TRMT10B TRMT9B TRPC4 TRPM8 TRPV1 TSC22D2 TSLP TSPYL2 TSSK6 TTC1 TTC8 TTLL1 TTLL3 TTN TTPAL TUBA1A TUBB TUBB3 TUBB4B TUBE1 TUBGCP6 TUFT1 TULP3 TVP23C TXNDC12 TXNIP TXNL4B TYW1B UBAC2 UBALD1 UBAP1 UBAP2 UBE2L6 UBE3D UBIAD1 UBTF UGCG UGDH UHRF1 ULBP3 UPF3A URB2 URGCP USP27X USP3 USP36 USP8 UTP23 UTP4 VAMP1 VAMP2 VCF1 VCPKMT VDAC3 VEGFC VIPAS39 VLDLR VMP1 VPS26C VPS37B VPS37D VPS50 VSIG1 WASF1 WASF2 WASHC2A WASHC2C WDR12 WDR33 WDR37 WDR4 WDR41 WDR45B WDR90 WEE1 WFDC8 WWC1 WWTR1 XBP1 XDH XIRP1 XKR9 XPC XRCC4 XRCC6 YIPF1 YJU2 YPEL5 YRDC ZBED1 ZBTB12 ZBTB3 ZBTB34 ZBTB37 ZBTB39 ZBTB4 ZBTB49 ZBTB8A ZBTB9 ZC2HC1C ZC3H12A ZC3H15 ZC3HAV1 ZC3HAV1L ZC3HC1 ZC4H2 ZCCHC17 ZCCHC2 ZDHHC9 ZFAND3 ZFP14 ZFP36 ZFP36L2 ZFP82 ZFX ZFY ZHX2 ZIC1 ZIC2 ZIM3 ZKSCAN1 ZMAT2 ZNF101 ZNF107 ZNF114 ZNF121 ZNF124 ZNF133 ZNF136 ZNF154 ZNF16 ZNF17 ZNF175 ZNF180 ZNF234 ZNF264 ZNF266 ZNF273 ZNF274 ZNF276 ZNF277 ZNF280C ZNF282 ZNF304 ZNF324 ZNF324B ZNF329 ZNF333 ZNF335 ZNF341 ZNF346 ZNF347 ZNF35 ZNF367 ZNF398 ZNF410 ZNF414 ZNF426 ZNF429 ZNF430 ZNF431 ZNF432 ZNF44 ZNF445 ZNF454 ZNF460 ZNF461 ZNF471 ZNF483 ZNF486 ZNF490 ZNF492 ZNF503 ZNF516 ZNF526 ZNF527 ZNF530 ZNF543 ZNF548 ZNF550 ZNF551 ZNF555 ZNF557 ZNF562 ZNF566 ZNF570 ZNF574 ZNF587 ZNF587B ZNF609 ZNF626 ZNF662 ZNF667 ZNF669 ZNF678 ZNF696 ZNF697 ZNF699 ZNF703 ZNF708 ZNF713 ZNF714 ZNF716 ZNF737 ZNF761 ZNF783 ZNF784 ZNF793 ZNF805 ZNF816-ZNF321P ZNF821 ZNF829 ZNF830 ZNF835 ZNF837 ZNF841 ZNF850 ZNF92 ZSCAN22 ZSWIM3 ZSWIM6 ZYG11A ZZEF1 ZZZ3
